Source: Rummagene, which extracts columns of genes from supplementary tables. Genes are given as human symbols even where the study used another organism, and not in the table's order.

Genes (46): ACTB, AHR, B2M, CCL20, CCR4, CCR5, CCR6, CD3E, CD4, CD40LG, CTLA4, CXCR3, CXCR4, CXCR5, GATA3, GZMA, GZMB, ICOS, IFNG, IFNL1, IL10, IL10RA, IL12RB1, IL12RB2, IL13, IL17A, IL1R1, IL1R2, IL2, IL21, IL22, IL23R, IL26, IL2RA, IL2RB, IL2RG, IL4, IL5, IL9, KLRB1, PRF1, RORC, RUNX1, TBX21, TNF, TNFRSF18
Column: ART-71-392-s007.doc-0-Gene_name
Caption: to the manufacturers’ protocols. The primers used (from Fluidigm) are listed in Supplementary Table **1**  Supplementary Table 1  Click here for additional data file

Paper: PMC6519165
